Paper: PMC9164406
Gene lists read by software from the paper's tables and supplementary files (Rummagene). Names were converted to human gene symbols, whatever the organism studied; row order is not kept.

Column: 13058_2022_Article_1532.nxml--Hypoxia-linked_DEGs
Caption: expression is associated with poorer overall-survival in our SGH TNBC database (SETX, P < 0.0**5**)  Summary of the comparison between SGH, METABRIC and TCGA patient database for OSARL1HighCAIXDDIT4HK2SETXLowTUBA4αWAS
Genes (7): ARL1, CA9, DDIT4, HK2, SETX, TUBA4B, WAS

Column: 13058_2022_1532_MOESM1_ESM.docx-2-Hypoxia-linked_DEGs; 13058_2022_1532_MOESM1_ESM.docx-3-Hypoxia-linked_DEGs; 13058_2022_1532_MOESM1_ESM.docx-4-Gene
Caption: °C for 20 min. The slides were then incubated with primary antibodies specific for HIF-**1**  Additional file 1. Document contains supplementary tables and figures mentioned in the manuscript
Genes (6): ARL1, CA9, DDIT4, HK2, SETX, WAS
